Paper: PMC5994777
Source: Rummagene, which extracts columns of genes from supplementary tables. Genes are given as human symbols even where the study used another organism, and not in the table's order.

Column: main.nxml--Unnamed_0
Caption: CD34+/CD38- LSCs in patients with Ph+ and Ph- ALL by flow cytometry and qPCR (**Table 2**)  Expression of Molecular Targets on ALL LSCs, CML LSCs, and Normal BM Stem CellsMarkerCD20CD22CD23CD25CD30CD33CD44CD52CD117CD123CD135CD300a
Genes (9): CD52 IL3RA CD22 TNFRSF8 FLT3 CD44 KIT FCER2 CD33
